Paper: PMC7539985
Gene lists read by software from the paper's tables and supplementary files (Rummagene). Names were converted to human gene symbols, whatever the organism studied; row order is not kept.

Column: AJI-84-e13292-s001.docx-0-Follicular_fluid_variables_pg_ml; AJI-84-e13292-s001.docx-1-Serum_variables_pg_ml; AJI-84-e13292-s001.docx-2-Follicular_fluid_cytokines_pg_ml; AJI-84-e13292-s001.docx-3-Serum_cytokines_pg_ml
Caption: had notably distinct cytokine signature in FF, especially for chemokines and growth factors (Table **S1**)  Supplementary Material  Click here for additional data file
Genes (24): BDNF, CCL2, CCL5, CXCL10, CXCL8, EGF, HGF, IL10, IL13, IL15, IL17A, IL18, IL2, IL22, IL27, IL31, IL4, IL5, IL6, IL7, IL9, KITLG, LIF, VEGFD
